Paper: PMC12353801
Source: Rummagene, which extracts columns of genes from supplementary tables. Genes are given as human symbols even where the study used another organism, and not in the table's order.

Column: 41591_2025_3743_MOESM2_ESM.xlsx-Table_S10-Supplementary_Table_10_Association_of_select_protein_abundance_in_patient_sera_with_ISM001-055_treatment
Genes (12): CD5, CD6, COL1A1, CXCL12, CYTL1, EDA2R, FAP, FN1, IL10, MMP10, SCGB1A1, SCGB3A2
